Gene lists read by software from the paper's tables and supplementary files (Rummagene). Names were converted to human gene symbols, whatever the organism studied; row order is not kept.

Genes (11): C1QTNF1, CCAR2, FDFT1, MEIOSIN, NCOR1, NDUFAF2, PRR16, SCAF11, THRB, TRIML2, UBAP2
Column: fcae146.nxml-Table_1-Nearest_gene

Paper: PMC11166220
